Paper: PMC8133115
Gene lists read by software from the paper's tables and supplementary files (Rummagene). Names were converted to human gene symbols, whatever the organism studied; row order is not kept.

Column: medi-100-e25957.nxml--Gene
Caption: The 599-gene next-generation sequencing blood panel revealed a novel heterozygous germline RAD52 missense mutation (NM_**1**)  Characteristics of germline variants of uncertain significance and analysis of predicted protein structure and disease-causing effects in the probandPRKD1LRP1BEZH1KMT2ARAD52CUL4AIGF2EPHA5AXIN1
Genes (9): LRP1B, EZH1, AXIN1, RAD52, PRKD1, CUL4A, KMT2A, EPHA5, IGF2
